Gene lists read by software from the paper's tables and supplementary files (Rummagene). Names were converted to human gene symbols, whatever the organism studied; row order is not kept.

Genes (8): NOP56, GAPDH, SOX2, ODC1, NOP58, CAD, MYC, PROM1
Column: mmc1.docx-1-Gene
Caption: Supplemental Figures S1–S7 and Tables S1–S6

Paper: PMC9065629
